Paper: PMC2887078
Gene lists read by software from the paper's tables and supplementary files (Rummagene). Names were converted to human gene symbols, whatever the organism studied; row order is not kept.

Column: gm155.nxml--Gene
Caption: trafficking of molecules in the ribbon synapse of photoreceptors. Tables 4, 5, 6 and **7**  Genes and proteins leading to retinal dystrophies involved in retinal development, mRNA splicing and other functionsKCNV2IMPDH1CRXNRLNR2E3EYSHPRP3PRPF8PRPF31PROM1SNRNP200KLHL7TOPORSRD3RAX2SEMA4ARIMS1CACNA2D4CERKLAIPL1PAP1ADAM9CNNM4TRPM1SPATA7TSPAN12OTX2ASCC3L1CABP4USH3A
Genes (28): ADAM9, AIPL1, CABP4, CACNA2D4, CERKL, CLRN1, CNNM4, CRX, EYS, IMPDH1, KCNV2, KLHL7, NR2E3, NRL, OTX2, PROM1, PRPF3, PRPF31, PRPF8, RAX2, RD3, RIMS1, SEMA4A, SNRNP200, SPATA7, TOPORS, TRPM1, TSPAN12
